Paper: PMC8085359
Gene lists read by software from the paper's tables and supplementary files (Rummagene). Names were converted to human gene symbols, whatever the organism studied; row order is not kept.

Column: Data_Sheet_1.xlsx-Accessions_featured_in_Figure_3-Unnamed_1
Caption: survey datasets for proteostasis network proteins that are dysregulated with age (Figure 3 and **Supplementary File 1**)  Click here for additional data file
Genes (18): HTT, ATG3, SUMO1, HK2, CREB1, CISD1, EIF4A1, ATG4B, XPO1, SOD1, MAPK1, CHMP4B, CUL1, CAV1, LAMTOR1, SLC28A3, MAP1LC3A, PIK3C3

Column: Data_Sheet_1.xlsx-Accessions_featured_in_Figure_3-Unnamed_5
Caption: survey datasets for proteostasis network proteins that are dysregulated with age (Figure 3 and **Supplementary File 1**)  Click here for additional data file
Genes (18): PIK3R1, HAS2, KPNA3, APOE, RAN, PFN1, TGFB1, STK11, NUP62, PDIA6, XPO1, FOXO3, ATXN3, RHOA, KPNA4, HDAC6, HSP90AA1, PSMA7

Column: Data_Sheet_1.xlsx-Accessions_featured_in_Figure_3-Unnamed_9
Caption: survey datasets for proteostasis network proteins that are dysregulated with age (Figure 3 and **Supplementary File 1**)  Click here for additional data file
Genes (18): ADAM10, BAG4, CALR, ATOX1, HSPB1, MDM2, XIAP, DNAJB1, BAG6, PRDX3, UBE2C, HSPA4, CCT2, PSMB4, PSMD3, RNF41, NEDD4L, UBA1
